Paper: PMC5398387
Gene lists read by software from the paper's tables and supplementary files (Rummagene). Names were converted to human gene symbols, whatever the organism studied; row order is not kept.

Column: crt-2016-080.nxml--Gene
Caption: but only five and six in the 200 mg and 300 mg cohorts, respectively. **Table 2**  Significantly altered genes in peripheral blood mononuclear cells 2 hours after vorinostat administrationHSPA1BPHF13PTTG1ING2C17ORF91TNFRSF12ASPATA2LPTTG3PADRB2ZC3H12AMSH6C16ORF61GADD45BCKS2ZNF791SGKDEFA3DEFA1BDEFA1LOC653600ZC3HC1GIMAP8MS4A7MYCIL27RAPDK4CYP1B1
Genes (23): ADRB2 CKS2 CYP1B1 DEFA1 DEFA1B DEFA3 GADD45B GIMAP8 HSPA1B IL27RA ING2 MS4A7 MSH6 MYC PDK4 PHF13 PTTG1 SGK1 SPATA2L TNFRSF12A ZC3H12A ZC3HC1 ZNF791
